Source: Rummagene, which extracts columns of genes from supplementary tables. Genes are given as human symbols even where the study used another organism, and not in the table's order.

Genes (429): ABLIM1, ACAA2, ACADM, ACADVL, ACAT1, ACO2, ACSL1, ACTA1, ACTB, ACTC1, ACTG1, ACTN1, ACTN2, ADAMTS1, AEBP1, AK1, AK3, AKR1B1, AKR1B15, ALB, ALDH2, ALDH4A1, ALDOA, ALDOC, AMBP, ANG, ANOS1, ANXA2, ANXA5, APC, APCS, APOA1, APOA4, APOC1, APOE, APOH, APOO, ARG1, ASPN, ATP2A2, ATP5F1A, ATP5F1B, ATP5F1C, ATP5F1D, ATP5F1E, ATP5MF, ATP5MG, ATP5PB, ATP5PD, ATP5PF, ATP5PO, AZGP1, BGN, C1QA, C1QC, C1QTNF5, C3, C5, C6, C7, C8A, C8B, C8G, C9, CA1, CALML5, CASP14, CASQ2, CAVIN1, CCDC80, CCN1, CDH1, CDH2, CFH, CFHR5, CHCHD3, CHST11, CHST14, CILP, CKB, CKM, CKMT2, CLU, COG3, COL12A1, COL14A1, COL18A1, COL1A1, COL1A2, COL3A1, COL4A1, COL4A2, COL4A3, COL5A3, COL6A1, COL6A2, COL6A3, COL8A1, COMP, COQ9, COX4I1, COX5A, COX5B, COX6B1, COX6C, COXFA4, CPB2, CPT1B, CRLF1, CROCC, CRYAB, CRYM, CS, CSRP3, CSTA, CTNNB1, CTSB, CTSD, CTSG, CXCL12, CYC1, CYCS, DCD, DCN, DEFA3, DES, DLD, DLST, DMKN, DPT, DPYSL2, DSC1, DSG1, DSP, ECHS1, ECM2, EEF1A1, EEF1A2, EEF2, EFEMP1, EFEMP2, EHD2, EMILIN1, ENO1, ETFA, ETFB, EZR, F9, FABP3, FAT3, FBLN1, FBLN2, FBN1, FBN2, FGA, FGB, FGG, FH, FHL1, FHL2, FLG, FLG2, FLNC, FN1, GAPDH, GGCT, GOT1, GOT2, GPD1L, GPI, GSN, GSTK1, GSTM2, GSTM3, GSTM5, H1-10, H1-2, H1-3, H1-4, H2AC20, H2AC6, H2BC11, H2BC17, H2BC21, H2BC3, H3-7, HABP2, HADH, HADHA, HADHB, HBB, HBD, HGF, HK1, HLA-A, HMGCS2, HP, HPSE2, HRNR, HSDL2, HSP90AA1, HSP90AB1, HSPA5, HSPA6, HSPA8, HSPA9, HSPB1, HSPB6, HSPB7, HSPD1, HSPG2, HTRA1, IDH2, IDH3A, IDH3B, IGFALS, IGFBP2, IGLL5, IL17D, IMMT, INA, ITIH1, ITIH2, ITIH3, ITIH4, JUP, KLKB1, KPRP, KRT1, KRT10, KRT14, KRT16, KRT17, KRT2, KRT3, KRT5, KRT6A, KRT6C, KRT73, KRT74, KRT77, KRT78, KRT8, KRT80, KRT9, LAMA2, LAMA5, LAMB2, LAMC1, LBP, LDB3, LDHB, LFNG, LMNA, LPL, LRP8, LUM, LYZ, MAOA, MAOB, MB, MDH1, MDH2, MDK, MFAP2, MFAP5, MGP, MSN, MYBPC3, MYH1, MYH10, MYH13, MYH3, MYH6, MYH7, MYL2, MYL3, MYL4, MYL5, MYL6, MYOC, MYOM1, MYOM3, MYOZ2, NCCRP1, NDUFA12, NDUFA8, NDUFB1, NDUFB10, NDUFS2, NDUFS6, NDUFS8, NDUFV1, NEBL, NID1, NID2, NIPSNAP2, NLRC5, NNT, OGDH, OLFML3, ORM1, ORM2, OXCT1, P2RY8, PARK7, PCLO, PCOLCE, PCOLCE2, PDHA1, PDHB, PDIA3, PDLIM1, PDLIM3, PDLIM5, PEBP1, PFKM, PGAM2, PGK1, PGM1, PHB1, PHB2, PIP, PKM, PKP2, PLA2G2A, PLEC, PODN, POSTN, PRDX1, PRDX2, PRDX3, PRDX5, PRDX6, PRELP, PRPH, PSMB6, PTGDS, PTN, PYGB, QSOX1, RALGAPA2, RAP1A, RAP1B, RDX, RETN, RNASE4, RP1L1, RPS27A, S100A6, SAA4, SBSN, SDHA, SDHB, SERPINA1, SERPINA3, SERPINB1, SERPINB12, SERPINB8, SERPINB9, SERPINE2, SERPINF1, SERPINI2, SFN, SFRP1, SIPA1L3, SLC25A11, SLC25A12, SLC25A3, SLC25A4, SLC25A6, SMOC2, SOD1, SOD3, SORBS2, SPON1, SPP2, SPTAN1, SRPX, SRPX2, SUCLG2, SYNPO, SYNPO2L, TAGLN, TCAP, TENM3, TGFBI, TGM2, TGM3, THBS1, THBS4, TIMP3, TINAGL1, TLN1, TNC, TNFSF13, TNNC1, TNNI3, TNNT2, TPI1, TPM1, TPM2, TPM3, TRAP1, TST, TTN, TTR, TUBA1B, TUBB4B, TUFM, UBA52, UBB, UBC, UQCRB, UQCRC1, UQCRC2, UQCRFS1, UQCRH, UQCRQ, VCAN, VCL, VDAC1, VDAC2, VDAC3, VIM, VTN, XIRP1, YWHAG, ZNF485
Column: 12014_2024_9500_MOESM3_ESM.xlsx-CRN-H-1_ATTR-H-8_NoFAIMS-Ensembl_Gene_ID

Genes (450): ABLIM1, ACAA2, ACADM, ACADVL, ACAT1, ACO2, ACSL1, ACTA1, ACTB, ACTC1, ACTG1, ACTN1, ACTN2, ACTN4, ADAMTS1, AEBP1, AK1, AK3, AKR1B1, AKR1B15, ALB, ALDH2, ALDH4A1, ALDOA, ALDOC, AMBP, ANG, ANOS1, ANXA2, ANXA5, APC, APCS, APOA1, APOA4, APOC1, APOE, APOH, APOO, ARG1, ASPN, ATP2A2, ATP5F1A, ATP5F1B, ATP5F1C, ATP5F1D, ATP5F1E, ATP5IF1, ATP5MF, ATP5MG, ATP5PB, ATP5PD, ATP5PF, ATP5PO, AZGP1, BGN, C1QA, C1QB, C1QC, C1QTNF5, C3, C4A, C5, C6, C7, C8A, C8B, C8G, C9, CA1, CALML5, CASP14, CASQ2, CAVIN1, CCDC80, CCN1, CDH1, CDH2, CDSN, CFD, CFH, CFHR5, CHCHD3, CHST11, CHST14, CILP, CKB, CKM, CKMT2, CLU, COG3, COL12A1, COL14A1, COL18A1, COL1A1, COL1A2, COL3A1, COL4A1, COL4A2, COL4A3, COL5A3, COL6A1, COL6A2, COL6A3, COL8A1, COMP, COQ9, COX4I1, COX5A, COX5B, COX6B1, COX6C, COXFA4, CPB2, CPT1B, CRLF1, CROCC, CRYAB, CRYM, CS, CSRP3, CSTA, CTNNB1, CTSB, CTSD, CTSG, CXCL12, CYC1, CYCS, DCD, DCN, DEFA3, DES, DLD, DLST, DMKN, DPT, DPYSL2, DSC1, DSG1, DSP, ECH1, ECHS1, ECM2, EEF1A1, EEF1A2, EEF2, EFEMP1, EFEMP2, EHD2, EMILIN1, ENO1, ETFA, ETFB, EZR, F9, FABP3, FAT3, FBLN1, FBLN2, FBN1, FBN2, FGA, FGB, FGG, FH, FHL1, FHL2, FLG, FLG2, FLNC, FN1, GAPDH, GGCT, GOT1, GOT2, GPD1L, GPI, GSN, GSTK1, GSTM2, GSTM3, GSTM5, H1-10, H1-2, H1-3, H1-4, H2AC20, H2AC25, H2AC6, H2BC11, H2BC17, H2BC21, H2BC3, H3-7, HABP2, HADH, HADHA, HADHB, HBB, HBD, HGF, HK1, HLA-A, HMGCS2, HP, HPSE2, HRNR, HSDL2, HSP90AA1, HSP90AB1, HSPA1B, HSPA5, HSPA6, HSPA8, HSPA9, HSPB1, HSPB6, HSPB7, HSPD1, HSPG2, HTRA1, IDH2, IDH3A, IDH3B, IGFALS, IGFBP2, IGLL5, IL17D, IMMT, INA, ITIH1, ITIH2, ITIH3, ITIH4, JUP, KLKB1, KPRP, KRT1, KRT10, KRT14, KRT16, KRT17, KRT2, KRT3, KRT5, KRT6A, KRT6C, KRT73, KRT74, KRT77, KRT78, KRT8, KRT80, KRT9, LAMA2, LAMA5, LAMB2, LAMC1, LBP, LDB3, LDHA, LDHB, LFNG, LMNA, LPL, LRP8, LUM, LYZ, MAOA, MAOB, MB, MDH1, MDH2, MDK, METRNL, MFAP2, MFAP5, MGP, MSN, MT-ATP6, MT-CO2, MYBPC3, MYH1, MYH10, MYH11, MYH13, MYH3, MYH6, MYH7, MYL2, MYL3, MYL4, MYL5, MYL6, MYOC, MYOM1, MYOM2, MYOM3, MYOZ2, NCCRP1, NDUFA12, NDUFA8, NDUFB1, NDUFB10, NDUFS1, NDUFS2, NDUFS3, NDUFS6, NDUFS8, NDUFV1, NEBL, NID1, NID2, NIPSNAP2, NLRC5, NNT, OGDH, OLFML3, ORM1, ORM2, OXCT1, P2RY8, PARK7, PCLO, PCOLCE, PCOLCE2, PDHA1, PDHB, PDIA3, PDLIM1, PDLIM3, PDLIM5, PEBP1, PFKM, PGAM2, PGK1, PGM1, PHB1, PHB2, PIP, PKM, PKP2, PLA2G2A, PLEC, PODN, POSTN, PRDX1, PRDX2, PRDX3, PRDX5, PRDX6, PRELP, PRPH, PRSS1, PSMB6, PTGDS, PTN, PYGB, QSOX1, RALGAPA2, RAP1A, RAP1B, RDX, RETN, RNASE4, RP1L1, RPS27A, S100A6, SAA4, SBSN, SDHA, SDHB, SERPINA1, SERPINA3, SERPINB1, SERPINB12, SERPINB8, SERPINB9, SERPINE2, SERPINF1, SERPINI2, SFN, SFRP1, SIPA1L3, SLC25A11, SLC25A12, SLC25A3, SLC25A4, SLC25A6, SMOC2, SOD1, SOD2, SOD3, SORBS2, SPON1, SPP2, SPTAN1, SRPX, SRPX2, SUCLG2, SYNPO, SYNPO2L, TAGLN, TCAP, TENM3, TGFBI, TGM2, TGM3, THBS1, THBS4, TIMP3, TINAGL1, TLN1, TNC, TNFSF13, TNNC1, TNNI3, TNNT2, TNXB, TPI1, TPM1, TPM2, TPM3, TRAP1, TST, TTN, TTR, TUBA1B, TUBB4B, TUFM, UBA52, UBB, UBC, UQCRB, UQCRC1, UQCRC2, UQCRFS1, UQCRH, UQCRQ, VCAN, VCL, VDAC1, VDAC2, VDAC3, VIM, VTN, XIRP1, YWHAE, YWHAG, ZNF485
Column: 12014_2024_9500_MOESM3_ESM.xlsx-CRN-H-1_ATTR-H-8_NoFAIMS-Gene_Symbol

Genes (287): ACAA2, ACADVL, ACAT1, ACO2, ACTA1, ACTB, ACTC1, ACTG1, ACTN1, ACTN2, ADAMTS1, AGT, AK1, AK3, ALB, ALDOA, ALDOC, AMBP, ANG, ANXA2, ANXA5, APCS, APOA1, APOA4, APOE, APOH, ARG1, ATP2A2, ATP5F1A, ATP5F1B, ATP5F1D, ATP5ME, ATP5PB, ATP5PO, BGN, C1QC, C1QTNF5, C3, C5, C7, C8B, C8G, C9, CALML5, CAV1, CAVIN1, CCDC80, CCN1, CDH1, CFH, CFHR5, CHCHD3, CILP, CKB, CKM, CKMT2, CLU, COL12A1, COL14A1, COL1A1, COL1A2, COL3A1, COL4A1, COL4A2, COL5A2, COL6A1, COL6A2, COL6A3, COL8A1, COMP, COX4I1, COX5A, COX6B1, CPB2, CRLF1, CRYAB, CRYM, CSRP3, CXCL12, CYCS, DCD, DCN, DECR1, DEFA3, DES, DLAT, DLD, DPT, DSC1, DSG1, DSP, EEF1A1, EEF1A2, EFEMP1, EFEMP2, EMILIN1, ETFB, F9, FABP3, FBLN1, FBLN2, FBN1, FBN2, FGA, FGB, FGG, FHL2, FLG, FLG2, FLNC, FN1, GAPDH, GOT1, GOT2, GSN, H1-1, H1-2, H1-3, H1-4, H1-6, H2AC12, H2AC14, H2AC20, H2AC6, H2AC7, H2AJ, H2BC11, H2BC12, H2BC12L, H2BC13, H2BC14, H2BC15, H2BC17, H2BC18, H2BC21, H2BC3, H2BC5, H2BC9, HADHA, HADHB, HBB, HBD, HK1, HPSE2, HRNR, HSPA6, HSPA8, HSPB1, HSPB6, HSPB7, HSPD1, HSPG2, HTRA1, IDH2, IDH3A, IGLL5, JUP, KLKB1, KPLCE, KPRP, KRT1, KRT10, KRT14, KRT16, KRT17, KRT2, KRT5, KRT6A, KRT6B, KRT6C, KRT77, KRT8, KRT9, LAMA5, LAMB2, LAMC1, LBP, LDB3, LDHB, LMNA, LPL, LTBP2, LUM, LYZ, MB, MDH1, MDH2, MDK, MFAP2, MFAP5, MFGE8, MGP, MSL1, MYBPC3, MYH1, MYH13, MYH2, MYH3, MYH6, MYH7, MYL2, MYL3, MYL4, MYL5, MYL6, MYOC, MYOM1, MYOZ2, NDUFA9, NDUFV1, NEBL, NES, NID1, NIPSNAP2, NNT, OGDH, OGN, P2RY8, PASD1, PCOLCE, PCOLCE2, PCSK6, PDHA1, PFKM, PGK1, PKM, PLA2G2A, POSTN, PRDX2, PRELP, PRG4, PTGDS, PTN, QSOX1, RET, RNASE4, S100A1, S100A6, SAA4, SDCBP, SEMA3C, SERPINA1, SERPINA3, SERPINE2, SFN, SLC25A4, SLPI, SOD3, SORBS2, SPON1, SPP2, SPTBN1, SRL, SRPX, TGFBI, TGM2, TGM3, TIMP3, TINAGL1, TMPRSS13, TNNC1, TNNI3, TNNT2, TPI1, TPM1, TPM2, TPM3, TTN, TTR, TUBA1B, TUBA1C, TUBB4B, TUFM, UQCRC1, UQCRC2, UQCRQ, VCAN, VCL, VDAC1, VDAC2, VIM, VTN, YWHAB, YWHAG, YWHAH, YWHAQ, YWHAZ
Column: 12014_2024_9500_MOESM3_ESM.xlsx-CRN-H-1_ATTR-H-8_FAIMS-Ensembl_Gene_ID

Genes (296): ACAA2, ACADVL, ACAT1, ACO2, ACTA1, ACTB, ACTC1, ACTG1, ACTN1, ACTN2, ADAMTS1, AGT, AK1, AK3, ALB, ALDOA, ALDOC, AMBP, ANG, ANXA2, ANXA5, APCS, APOA1, APOA4, APOE, APOH, ARG1, ATP2A2, ATP5F1A, ATP5F1B, ATP5F1D, ATP5ME, ATP5PB, ATP5PO, BGN, C1QC, C1QTNF5, C3, C5, C7, C8B, C8G, C9, CALML5, CAV1, CAVIN1, CCDC80, CCN1, CDH1, CFH, CFHR5, CHCHD3, CILP, CKB, CKM, CKMT2, CLU, COL12A1, COL14A1, COL1A1, COL1A2, COL3A1, COL4A1, COL4A2, COL5A2, COL6A1, COL6A2, COL6A3, COL8A1, COMP, COX4I1, COX5A, COX6B1, CPB2, CRLF1, CRYAB, CRYM, CSRP3, CXCL12, CYCS, DCD, DCN, DECR1, DEFA3, DES, DLAT, DLD, DPT, DSC1, DSG1, DSP, ECH1, EEF1A1, EEF1A2, EFEMP1, EFEMP2, EMILIN1, ETFB, F9, FABP3, FBLN1, FBLN2, FBN1, FBN2, FGA, FGB, FGG, FHL2, FLG, FLG2, FLNC, FN1, GAPDH, GOT1, GOT2, GSN, H1-1, H1-2, H1-3, H1-4, H1-6, H2AC12, H2AC14, H2AC20, H2AC25, H2AC6, H2AC7, H2AJ, H2BC11, H2BC12, H2BC12L, H2BC13, H2BC14, H2BC15, H2BC17, H2BC18, H2BC21, H2BC26, H2BC3, H2BC5, H2BC9, HADHA, HADHB, HBB, HBD, HK1, HPSE2, HRNR, HSPA1B, HSPA1L, HSPA6, HSPA8, HSPB1, HSPB6, HSPB7, HSPD1, HSPG2, HTRA1, IDH2, IDH3A, IGLL5, JUP, KLKB1, KPLCE, KPRP, KRT1, KRT10, KRT14, KRT16, KRT17, KRT2, KRT5, KRT6A, KRT6B, KRT6C, KRT77, KRT8, KRT9, LAMA5, LAMB2, LAMC1, LBP, LDB3, LDHA, LDHB, LMNA, LPL, LTBP2, LUM, LYZ, MB, MDH1, MDH2, MDK, MFAP2, MFAP5, MFGE8, MGP, MSL1, MT-CO2, MYBPC3, MYH1, MYH13, MYH2, MYH3, MYH6, MYH7, MYL2, MYL3, MYL4, MYL5, MYL6, MYOC, MYOM1, MYOZ2, NDUFA9, NDUFV1, NEBL, NES, NID1, NIPSNAP2, NNT, OGDH, OGN, P2RY8, PASD1, PCOLCE, PCOLCE2, PCSK6, PDHA1, PFKM, PGK1, PKM, PLA2G2A, POSTN, PRDX2, PRELP, PRG4, PRSS1, PTGDS, PTN, QSOX1, RET, RNASE4, S100A1, S100A6, SAA4, SDCBP, SEMA3C, SERPINA1, SERPINA3, SERPINE2, SFN, SLC25A4, SLPI, SOD3, SORBS2, SPON1, SPP2, SPTBN1, SRL, SRPX, TGFBI, TGM2, TGM3, TIMP3, TINAGL1, TMPRSS13, TNNC1, TNNI3, TNNT2, TPI1, TPM1, TPM2, TPM3, TTN, TTR, TUBA1B, TUBA1C, TUBB4B, TUFM, UQCRC1, UQCRC2, UQCRQ, VCAN, VCL, VDAC1, VDAC2, VIM, VTN, YWHAB, YWHAE, YWHAG, YWHAH, YWHAQ, YWHAZ
Column: 12014_2024_9500_MOESM3_ESM.xlsx-CRN-H-1_ATTR-H-8_FAIMS-Gene_Symbol

Genes (866): ABHD14B, ABLIM1, ACAA2, ACADM, ACADS, ACADVL, ACAT1, ACO1, ACO2, ACSL1, ACSL5, ACTA1, ACTA2, ACTB, ACTC1, ACTG1, ACTN1, ACTN2, ACTR3, ACTR3B, ACVR1, ADAMDEC1, ADD1, ADH1B, ADH1C, AGR2, AHCY, AHCYL1, AHCYL2, AHNAK, AK1, AK2, AK3, AKR1A1, AKR1E2, AKR7A2, ALB, ALDH1A1, ALDH1B1, ALDH2, ALDH6A1, ALDOA, ALDOC, AMBP, ANXA1, ANXA11, ANXA2, ANXA4, ANXA5, ANXA6, AOC3, AP1AR, APC, APCS, APEH, API5, APOA1, APOA4, APOE, APOH, APOO, APRT, ARF1, ARF3, ARF4, ARG1, ARHGAP1, ARHGDIA, ARPC1A, ARPC3, ARPC4, ASAP2, ASPRV1, ASS1, ATIC, ATP1A1, ATP1B1, ATP2A2, ATP5F1A, ATP5F1B, ATP5F1C, ATP5F1D, ATP5F1E, ATP5MG, ATP5PB, ATP5PD, ATP5PF, ATP5PO, AZGP1, BCAP31, BGN, BKGD, BLVRB, C1QC, C3, C9, CA1, CA2, CALD1, CALM3, CALML5, CALR, CAP1, CAPG, CAPN1, CAPN2, CAPNS1, CAPZA1, CARS2, CASP14, CASP3, CASQ2, CAT, CAVIN1, CAVIN3, CBR1, CCAR2, CCT2, CCT3, CCT5, CCT6A, CCT8, CD44, CD59, CD9, CDC37, CDH1, CDH17, CDH2, CDV3, CEACAM5, CFH, CFL1, CHCHD2, CHCHD3, CHERP, CKAP4, CKB, CKM, CKMT2, CLCA1, CLTA, CLTB, CLTC, CLU, CMA1, CMPK1, CNDP2, CNN1, CNOT12, CNTNAP4, COL14A1, COL15A1, COL18A1, COL1A1, COL1A2, COL3A1, COL4A1, COL4A2, COL4A3, COL4A6, COL5A2, COL6A1, COL6A2, COL6A3, COL8A1, COPA, COPB1, COPB2, COPZ1, COQ9, CORO1B, CORO1C, COX4I1, COX5A, COX5B, COX6B1, COX6C, COXFA4L3, CP, CPA3, CPNE1, CPNE2, CPNE3, CPNE4, CPNE5, CPNE7, CPNE8, CPNE9, CPT1B, CPT2, CROCC, CRYAB, CRYM, CS, CSRP1, CSRP3, CST6, CSTA, CTNNA1, CTNNB1, CTNND1, CTSB, CTSC, CTSD, CTSG, CTSS, CTSZ, CXCL12, CYC1, CYCS, DAD1, DAZAP1, DCD, DCN, DCTPP1, DCXR, DDOST, DDX1, DDX17, DDX3X, DECR1, DEFA3, DES, DHX9, DLD, DLST, DMKN, DNPEP, DPP3, DPT, DPYSL2, DPYSL3, DSC1, DSG1, DSG2, DSP, DSTN, DYNC1H1, ECHS1, ECI1, EEF1A1, EEF1G, EEF2, EFHD2, EHD2, EIF2S1, EIF3F, EIF3I, EIF4A1, EIF4A3, EIF4G1, EIF4H, EMILIN1, ENO1, ENO3, EP400, EPB41L2, EPCAM, EPHX2, EPPK1, EPX, ETFA, ETFB, ETHE1, EWSR1, EZR, F13A1, FABP1, FABP3, FABP5, FAT3, FAU, FBLN1, FBN1, FBP1, FERMT3, FGA, FGB, FGG, FH, FHL1, FHL2, FKBP1A, FLG, FLG2, FLNA, FLNB, FLNC, FN1, FTH1, FTL, FUCA1, GANAB, GAPDH, GDI2, GFPT1, GGCT, GLRX, GLUD1, GNA12, GNA13, GNAI2, GNB2, GORASP2, GOT1, GOT2, GPA33, GPC6, GPD1L, GPI, GPNMB, GREM2, GRHPR, GRN, GSN, GSS, GSTK1, GSTM2, GSTM3, GSTM5, GSTP1, H1-0, H1-10, H1-2, H1-3, H1-4, H1-5, H2AC12, H2AC14, H2AC20, H2AC6, H2AC7, H2AJ, H2AX, H2AZ1, H2AZ2, H2BC11, H2BC12, H2BC13, H2BC14, H2BC15, H2BC17, H2BC18, H2BC21, H2BC3, H2BC5, H2BC9, H3-7, HADHA, HADHB, HBB, HBD, HBG1, HINT1, HK1, HLA-A, HLA-B, HLA-DRB1, HMGCS2, HMGN1, HMOX1, HNRNPA0, HNRNPA1, HNRNPA2B1, HNRNPA3, HNRNPAB, HNRNPC, HNRNPD, HNRNPF, HNRNPH3, HNRNPK, HNRNPM, HNRNPU, HNRNPUL1, HNRNPUL2, HP, HP1BP3, HPSE2, HPX, HRNR, HSD11B2, HSD17B10, HSD17B4, HSDL2, HSP90AA1, HSP90AB1, HSP90B1, HSPA5, HSPA6, HSPA8, HSPA9, HSPB1, HSPB6, HSPB7, HSPD1, HSPE1, HSPG2, HUWE1, IARS1, IDH1, IDH2, IDH3A, IDH3B, IGFALS, ILF2, IMMT, INA, INSL5, IQGAP1, ISOC2, ITGA3, ITGA5, ITGB1, ITLN1, JCHAIN, JUP, KANK2, KHSRP, KPLCE, KPNB1, KPRP, KRT1, KRT10, KRT13, KRT14, KRT16, KRT17, KRT18, KRT19, KRT2, KRT5, KRT6A, KRT6B, KRT6C, KRT73, KRT74, KRT77, KRT78, KRT8, KRT80, KRT86, KRT9, LAMA4, LAMA5, LAMB1, LAMB2, LAMC1, LAMP1, LAP3, LASP1, LBP, LCP1, LDB3, LDHAL6B, LDHB, LGALS1, LGALS3, LIMA1, LMAN1, LMNA, LMNB1, LMNB2, LPP, LRPPRC, LRRC47, LTA4H, LTF, LUM, LYPLA1, LYZ, MACROH2A1, MAOA, MAOB, MAP4, MATR3, MB, MCAM, MCCC2, MDH1, MDH2, MFAP2, MFAP5, MGAT1, MGP, MLEC, MOGS, MPO, MPST, MRGPRF, MSN, MTDH, MTPN, MVP, MYADM, MYBPC3, MYH1, MYH13, MYH14, MYH3, MYH6, MYH7, MYH9, MYL12A, MYL12B, MYL2, MYL3, MYL4, MYL5, MYL6, MYL9, MYLK, MYO15A, MYO1C, MYO1D, MYOM1, MYOM3, MYOZ2, MZB1, NANS, NCCRP1, NDUFA10, NDUFA12, NDUFA9, NDUFB1, NDUFB10, NDUFB4, NDUFS2, NDUFS8, NDUFV1, NEBL, NID1, NID2, NIPSNAP2, NME2, NNT, NONO, NPEPPS, NPM1, NUCB2, NUCLEOLIN, NUMA1, OAF, OCIAD1, OGDH, OGDHL, OGN, ORM1, ORM2, OTUB1, OXCT1, P4HB, PABPC1, PADI2, PAPSS2, PARP1, PCBP1, PCOLCE, PDCD4, PDCD6, PDHA1, PDHB, PDIA3, PDIA4, PDIA6, PDLIM1, PDLIM3, PDXK, PEBP1, PFKL, PFKM, PFKP, PFN1, PGAM1, PGD, PGK1, PGM1, PGM5, PGRMC1, PHB1, PHB2, PICALM, PIGR, PKM, PKP1, PKP2, PLEC, PLG, PLS1, PLS3, PML, PMPCA, PNP, POSTN, POTEI, PPA1, PPIA, PPIB, PPP2R1A, PRDX1, PRDX2, PRDX3, PRDX4, PRDX5, PRDX6, PRELP, PREP, PRG2, PRKCSH, PRKDC, PSAP, PSMB6, PSMC1, PSMC3, PSMC5, PSMD2, PSPC1, PTBP1, PTMS, PURA, PYGB, PYY, QARS1, RAB11B, RAB15, RAB1A, RAB1B, RAB33B, RAB39A, RAB5C, RAB6A, RAB6B, RAB7A, RAC1, RAC2, RAC3, RACK1, RALY, RAN, RAP1A, RAP1B, RBM3, RBMX, RBP4, RNASE2, RNASE3, RPL10, RPL10A, RPL10L, RPL11, RPL12, RPL13, RPL13A, RPL15, RPL18, RPL18A, RPL19, RPL21, RPL22, RPL23A, RPL24, RPL26, RPL27, RPL27A, RPL28, RPL29, RPL3, RPL31, RPL34, RPL35, RPL35A, RPL36A, RPL36AL, RPL4, RPL6, RPL7, RPL8, RPLP0, RPLP2, RPN1, RPN2, RPS11, RPS13, RPS14, RPS15A, RPS16, RPS19, RPS21, RPS26, RPS27A, RPS28, RPS3, RPS3A, RPS4X, RPS5, RPS6, RPS7, RPS8, RPSA, RRBP1, RTCB, RTN4, S100A10, S100A11, S100A14, S100A6, S100A9, SBSN, SCARB2, SDHA, SDHB, SEC11C, SEC31A, SEC61B, SELENBP1, SEPTIN7, SEPTIN9, SERBP1, SERPINA1, SERPINA3, SERPINB1, SERPINB12, SERPINB6, SERPINC1, SERPINE2, SET, SFN, SFPQ, SFXN1, SH2D4B, SH3BGRL3, SIAE, SIPA1L3, SLC25A12, SLC25A3, SLC25A4, SLC4A1, SLIRP, SMTN, SNAP23, SND1, SNRPD1, SNRPD3, SORBS1, SORBS2, SPCS3, SPON1, SPP2, SPR, SPTAN1, SPTBN1, SQOR, SRPX, SRSF1, SRSF10, SRSF2, SRSF3, SRSF4, SRSF5, SRSF6, SRSF7, SRSF8, SSR1, SSR3, SSR4, STMN1, STOM, STOML2, STT3B, SUB1, SUCLG2, SUN2, SUPT6H, SYNCRIP, SYNGR2, SYPL1, TAGLN, TAGLN2, TALDO1, TBCA, TF, TFF3, TGFBI, TGM2, TGM3, THBS1, TIMP3, TINAGL1, TKT, TLN1, TMED10, TMED9, TMEM109, TMEM33, TMSB10, TMX1, TNC, TNNC1, TNNI3, TNNT2, TOR1AIP1, TPD52L2, TPI1, TPM1, TPM2, TPM3, TPM4, TPP1, TPSAB1, TRAP1, TRIM28, TSPAN8, TST, TTN, TTR, TUBA1A, TUBA1B, TUBA1C, TUBA4A, TUBA4B, TUBB4B, TUBB8, TUFM, TXN, TXNDC5, UBA1, UBA52, UBB, UBC, UBE2N, UGDH, UGGT1, UGP2, UQCRB, UQCRC1, UQCRC2, UQCRFS1, UQCRH, UQCRQ, USO1, VAMP1, VAMP2, VAMP3, VASP, VCAN, VCL, VCP, VDAC1, VDAC2, VIL1, VIM, VPS18, VPS26A, VPS35, VTN, VWA1, WDR1, WNT2B, WRN, XRCC5, XRCC6, YARS1, YWHAG, YWHAQ, YWHAZ, ZNF485
Column: 12014_2024_9500_MOESM3_ESM.xlsx-CRN-H-1_ALK-C-3_NoFAIMS-Ensembl_Gene_ID

Genes (928): ABHD14B, ABLIM1, ACAA2, ACADM, ACADS, ACADVL, ACAT1, ACO1, ACO2, ACSL1, ACSL5, ACTA1, ACTA2, ACTB, ACTC1, ACTG1, ACTN1, ACTN2, ACTN4, ACTR3, ACTR3B, ACVR1, ADAMDEC1, ADD1, ADH1B, ADH1C, AGR2, AHCY, AHCYL1, AHCYL2, AHNAK, AK1, AK2, AK3, AKR1A1, AKR1E2, AKR7A2, ALB, ALDH1A1, ALDH1B1, ALDH2, ALDH6A1, ALDOA, ALDOC, ALYREF, AMBP, ANXA1, ANXA11, ANXA2, ANXA4, ANXA5, ANXA6, AOC3, AP1AR, APC, APCS, APEH, API5, APOA1, APOA4, APOE, APOH, APOO, APRT, ARF1, ARF3, ARF4, ARG1, ARHGAP1, ARHGDIA, ARPC1A, ARPC3, ARPC4, ASAP2, ASPRV1, ASS1, ATIC, ATP1A1, ATP1B1, ATP2A2, ATP5F1A, ATP5F1B, ATP5F1C, ATP5F1D, ATP5F1E, ATP5MG, ATP5PB, ATP5PD, ATP5PF, ATP5PO, AZGP1, AZU1, B2M, BCAP31, BDH1, BGN, BKGD, BLVRB, C1QC, C3, C4A, C9, CA1, CA2, CALD1, CALM3, CALML5, CALR, CANX, CAP1, CAPG, CAPN1, CAPN2, CAPNS1, CAPZA1, CARS2, CASP14, CASP3, CASQ2, CAT, CAVIN1, CAVIN3, CBR1, CCAR2, CCT2, CCT3, CCT5, CCT6A, CCT8, CD44, CD59, CD9, CDC37, CDH1, CDH17, CDH2, CDSN, CDV3, CEACAM5, CFB, CFD, CFH, CFL1, CHCHD2, CHCHD3, CHERP, CHGA, CKAP4, CKB, CKM, CKMT2, CLCA1, CLIC1, CLTA, CLTB, CLTC, CLU, CMA1, CMPK1, CNDP2, CNN1, CNOT12, CNTNAP4, COL14A1, COL15A1, COL18A1, COL1A1, COL1A2, COL3A1, COL4A1, COL4A2, COL4A3, COL4A6, COL5A2, COL6A1, COL6A2, COL6A3, COL8A1, COPA, COPB1, COPB2, COPZ1, COQ9, CORO1B, CORO1C, COX4I1, COX5A, COX5B, COX6B1, COX6C, COXFA4L3, CP, CPA3, CPNE1, CPNE2, CPNE3, CPNE4, CPNE5, CPNE6, CPNE7, CPNE8, CPNE9, CPT1B, CPT2, CROCC, CRYAB, CRYM, CS, CSRP1, CSRP3, CST6, CSTA, CTNNA1, CTNNB1, CTNND1, CTSB, CTSC, CTSD, CTSG, CTSS, CTSZ, CTTN, CXCL12, CYC1, CYCS, DAD1, DAZAP1, DCD, DCN, DCTPP1, DCXR, DDOST, DDT, DDX1, DDX17, DDX39B, DDX3X, DECR1, DEFA3, DES, DHX9, DLD, DLST, DMKN, DNPEP, DPP3, DPT, DPYSL2, DPYSL3, DSC1, DSG1, DSG2, DSP, DSTN, DYNC1H1, ECH1, ECHS1, ECI1, EEF1A1, EEF1G, EEF2, EFHD2, EHD2, EIF2S1, EIF3F, EIF3I, EIF4A1, EIF4A3, EIF4G1, EIF4H, EIF5A, ELANE, EMILIN1, ENO1, ENO3, EP400, EPB41L2, EPCAM, EPHX2, EPPK1, EPX, ETFA, ETFB, ETHE1, EWSR1, EZR, F13A1, FABP1, FABP3, FABP5, FAT3, FAU, FBLN1, FBN1, FBP1, FCGBP, FERMT3, FGA, FGB, FGG, FH, FHL1, FHL2, FKBP1A, FLG, FLG2, FLNA, FLNB, FLNC, FN1, FTH1, FTL, FUCA1, GANAB, GAPDH, GDI2, GFPT1, GFUS, GGCT, GLRX, GLUD1, GNA12, GNA13, GNAI2, GNB2, GORASP2, GOT1, GOT2, GPA33, GPC6, GPD1L, GPI, GPNMB, GREM1, GREM2, GRHPR, GRN, GSN, GSS, GSTK1, GSTM2, GSTM3, GSTM5, GSTP1, H1-0, H1-10, H1-2, H1-3, H1-4, H1-5, H2AC12, H2AC14, H2AC20, H2AC25, H2AC6, H2AC7, H2AJ, H2AX, H2AZ1, H2AZ2, H2BC11, H2BC12, H2BC13, H2BC14, H2BC15, H2BC17, H2BC18, H2BC21, H2BC3, H2BC5, H2BC9, H3-7, HADHA, HADHB, HBB, HBD, HBG1, HINT1, HK1, HLA-A, HLA-B, HLA-DRA, HLA-DRB1, HMGCS2, HMGN1, HMOX1, HNRNPA0, HNRNPA1, HNRNPA2B1, HNRNPA3, HNRNPAB, HNRNPC, HNRNPD, HNRNPF, HNRNPH1, HNRNPH3, HNRNPK, HNRNPL, HNRNPM, HNRNPR, HNRNPU, HNRNPUL1, HNRNPUL2, HP, HP1BP3, HPSE2, HPX, HRNR, HSD11B2, HSD17B10, HSD17B4, HSDL2, HSP90AA1, HSP90AB1, HSP90B1, HSPA1B, HSPA5, HSPA6, HSPA8, HSPA9, HSPB1, HSPB6, HSPB7, HSPD1, HSPE1, HSPG2, HUWE1, HYOU1, IARS1, IDH1, IDH2, IDH3A, IDH3B, IGFALS, ILF2, IMMT, INA, INSL5, IQGAP1, ISOC2, ITGA3, ITGA5, ITGB1, ITLN1, JCHAIN, JUP, KANK2, KHSRP, KPLCE, KPNB1, KPRP, KRT1, KRT10, KRT13, KRT14, KRT16, KRT17, KRT18, KRT19, KRT2, KRT20, KRT5, KRT6A, KRT6B, KRT6C, KRT73, KRT74, KRT77, KRT78, KRT8, KRT80, KRT86, KRT9, LAMA4, LAMA5, LAMB1, LAMB2, LAMC1, LAMP1, LAP3, LASP1, LBP, LCP1, LDB3, LDHA, LDHAL6B, LDHB, LGALS1, LGALS3, LGALS4, LIMA1, LMAN1, LMNA, LMNB1, LMNB2, LPP, LRPPRC, LRRC47, LSP1, LTA4H, LTF, LUM, LYPLA1, LYZ, MACROH2A1, MAOA, MAOB, MAP4, MATR3, MB, MCAM, MCCC2, MDH1, MDH2, MFAP2, MFAP5, MGAT1, MGP, MIF, MLEC, MOGS, MPO, MPST, MRGPRF, MSN, MT-ATP6, MT-CO2, MTDH, MTPN, MUC2, MVP, MYADM, MYBPC3, MYH1, MYH11, MYH13, MYH14, MYH3, MYH6, MYH7, MYH9, MYL12A, MYL12B, MYL2, MYL3, MYL4, MYL5, MYL6, MYL9, MYLK, MYO15A, MYO1C, MYO1D, MYOM1, MYOM2, MYOM3, MYOZ2, MZB1, NANS, NCCRP1, NDUFA10, NDUFA12, NDUFA9, NDUFB1, NDUFB10, NDUFB4, NDUFS1, NDUFS2, NDUFS3, NDUFS8, NDUFV1, NEBL, NID1, NID2, NIPSNAP2, NME2, NNT, NONO, NPEPPS, NPM1, NUCB2, NUCLEOLIN, NUMA1, OAF, OCIAD1, OGDH, OGDHL, OGN, ORM1, ORM2, OTUB1, OXCT1, P4HB, PABPC1, PADI2, PAPSS2, PARP1, PCBP1, PCK2, PCOLCE, PDCD4, PDCD6, PDHA1, PDHB, PDIA3, PDIA4, PDIA6, PDLIM1, PDLIM3, PDXDC1, PDXK, PEBP1, PFKL, PFKM, PFKP, PFN1, PGAM1, PGD, PGK1, PGM1, PGM5, PGRMC1, PHB1, PHB2, PICALM, PIGR, PKM, PKP1, PKP2, PLEC, PLG, PLS1, PLS3, PML, PMPCA, PNP, POSTN, POTEI, PPA1, PPIA, PPIB, PPP2R1A, PRDX1, PRDX2, PRDX3, PRDX4, PRDX5, PRDX6, PRELP, PREP, PRG2, PRKCSH, PRKDC, PRSS1, PSAP, PSMB6, PSMC1, PSMC3, PSMC5, PSMD2, PSME1, PSME2, PSPC1, PTBP1, PTMS, PURA, PYGB, PYY, QARS1, RAB11B, RAB15, RAB1A, RAB1B, RAB33B, RAB35, RAB39A, RAB5C, RAB6A, RAB6B, RAB7A, RAC1, RAC2, RAC3, RACK1, RALY, RAN, RAP1A, RAP1B, RBM3, RBMX, RBP4, RNASE2, RNASE3, RNH1, RPL10, RPL10A, RPL10L, RPL11, RPL12, RPL13, RPL13A, RPL15, RPL18, RPL18A, RPL19, RPL21, RPL22, RPL23A, RPL24, RPL26, RPL27, RPL27A, RPL28, RPL29, RPL3, RPL31, RPL34, RPL35, RPL35A, RPL36A, RPL36AL, RPL4, RPL6, RPL7, RPL7A, RPL8, RPLP0, RPLP2, RPN1, RPN2, RPS11, RPS13, RPS14, RPS15A, RPS16, RPS18, RPS19, RPS21, RPS25, RPS26, RPS27A, RPS28, RPS3, RPS3A, RPS4X, RPS5, RPS6, RPS7, RPS8, RPS9, RPSA, RRBP1, RTCB, RTN4, S100A10, S100A11, S100A14, S100A6, S100A9, SARS2, SBSN, SCARB2, SDHA, SDHB, SEC11C, SEC31A, SEC61B, SELENBP1, SEPTIN7, SEPTIN9, SERBP1, SERPINA1, SERPINA3, SERPINB1, SERPINB12, SERPINB6, SERPINC1, SERPINE2, SET, SFN, SFPQ, SFXN1, SH2D4B, SH3BGRL3, SIAE, SIPA1L3, SLC25A12, SLC25A24, SLC25A3, SLC25A4, SLC4A1, SLIRP, SMTN, SNAP23, SND1, SNRPD1, SNRPD3, SOD2, SORBS1, SORBS2, SPCS3, SPON1, SPP2, SPR, SPTAN1, SPTBN1, SQOR, SRPX, SRSF1, SRSF10, SRSF2, SRSF3, SRSF4, SRSF5, SRSF6, SRSF7, SRSF8, SSR1, SSR3, SSR4, STMN1, STOM, STOML2, STT3B, SUB1, SUCLG2, SUN2, SUPT6H, SURF4, SYNCRIP, SYNGR2, SYPL1, TAF15, TAGLN, TAGLN2, TALDO1, TBCA, TF, TFF3, TGFBI, TGM1, TGM2, TGM3, THBS1, TIMP3, TINAGL1, TKT, TLN1, TMED10, TMED9, TMEM109, TMEM33, TMSB10, TMX1, TNC, TNNC1, TNNI3, TNNT2, TOR1AIP1, TPD52L2, TPI1, TPM1, TPM2, TPM3, TPM4, TPP1, TPSAB1, TRAP1, TRIM28, TSPAN8, TST, TTN, TTR, TUBA1A, TUBA1B, TUBA1C, TUBA4A, TUBA4B, TUBB, TUBB4B, TUBB8, TUFM, TXN, TXNDC5, UBA1, UBA52, UBB, UBC, UBE2N, UBE2NL, UGDH, UGGT1, UGP2, UQCRB, UQCRC1, UQCRC2, UQCRFS1, UQCRH, UQCRQ, USO1, VAMP1, VAMP2, VAMP3, VARS1, VASP, VCAN, VCL, VCP, VDAC1, VDAC2, VIL1, VIM, VPS18, VPS26A, VPS35, VTN, VWA1, WDR1, WNT2B, WRN, XRCC5, XRCC6, YARS1, YWHAE, YWHAG, YWHAQ, YWHAZ, ZNF485
Column: 12014_2024_9500_MOESM3_ESM.xlsx-CRN-H-1_ALK-C-3_NoFAIMS-Gene_Symbol

Paper: PMC11223398 (part 1 of 4)
